Paper: PMC13680956
Source: Rummagene, which extracts columns of genes from supplementary tables. Genes are given as human symbols even where the study used another organism, and not in the table's order.

Column: v1.xml-Table_2-Antigen; v1.xml-Table_3-Marker_MFI
Genes (8): CD19, CD27, CD38, CD81, KIT, NCAM1, PTPRC, SDC1
